Paper: PMC11528254
Source: Rummagene, which extracts columns of genes from supplementary tables. Genes are given as human symbols even where the study used another organism, and not in the table's order.

Column: jslrt-64-183-s001.pdf-0-Antibody
Genes (8): CD7, CD5, CD4, GATA3, IL3RA, FOXP3, CD2, CD8A
